Source: Rummagene, which extracts columns of genes from supplementary tables. Genes are given as human symbols even where the study used another organism, and not in the table's order.

Genes (8): HLA-B, HLA-DPA1, HLA-DQA1, HLA-DRB1, HLA-DPB1, HLA-A, HLA-DQB1, HLA-C
Column: 12864_2023_9351_MOESM6_ESM.xlsx-Sheet1-Gene
Caption: HLA gene read depth = 37x +/- 25.8, which largely confirmed our results (Figure **S6**)  Supplementary Material 6

Paper: PMC10170851
